Paper: PMC11626367
Source: Rummagene, which extracts columns of genes from supplementary tables. Genes are given as human symbols even where the study used another organism, and not in the table's order.

Column: JOCD-23--s001.docx-0-Gene_description
Genes (7): CAVIN2, ERRFI1, GAPDH, GLUL, PIK3R1, SLC19A2, TSC22D3
